Paper: PMC9504232
Source: Rummagene, which extracts columns of genes from supplementary tables. Genes are given as human symbols even where the study used another organism, and not in the table's order.

Column: ijms-23-10766.nxml--Categories
Caption: extracted 25 common m6A regulatory factors from the genome-wide expression dataset, as shown in **Table 1**  List of the 25 m6A regulators included in the current studym6A writersMETTL5METTL14WTAPRBM15/15BZC3H13KIAA1429ZCCHC4CBLL1PCIF1m6A erasersALKBH5m6A readersYTHDC2YTHDF1YTHDF2YTHDF3EIF3HFMR1IGF2BP1/2/3HNRNPCHNRNPA2B1
Genes (17): ALKBH5, CBLL1, EIF3H, FMR1, HNRNPA2B1, HNRNPC, METTL14, METTL5, PCIF1, VIRMA, WTAP, YTHDC2, YTHDF1, YTHDF2, YTHDF3, ZC3H13, ZCCHC4
